Paper: PMC7070460
Source: Rummagene, which extracts columns of genes from supplementary tables. Genes are given as human symbols even where the study used another organism, and not in the table's order.

Column: molecules-25-00810.nxml--CONV
Caption: < 1. The VIP markers found for UAE OPLS-DA models are reported also in **Table 4**  Experimental conditions for conventional (CONV) and ultrasound-assisted extraction (UAE)C1C2C3C4C5C6C7C8C9C10C11C12C13C14C15C16C17C18C19C20C21C22C23C24
Genes (13): C2, C7, C9, TBL1XR1, BBS9, C4A, PLAC8, SUPT20H, C12orf57, C3, C5, C6, NUCLEOLIN
